Gene lists read by software from the paper's tables and supplementary files (Rummagene). Names were converted to human gene symbols, whatever the organism studied; row order is not kept.

Genes (2125): AASS, ABCA3, ABCA9, ABCB10, ABCC1, ABCC3, ABCD3, ABHD12, ABHD14A, ABHD14B, ABHD16A, ABHD2, ABHD4, ABHD5, ABTB1, ACAA2, ACADS, ACADVL, ACAP1, ACAP2, ACAT1, ACER3, ACIN1, ACO1, ACOD1, ACOT9, ACOX1, ACP2, ACP3, ACP5, ACSL1, ACSL4, ACSS1, ACSS2, ACSS3, ACVR1B, ACYP2, ADAM19, ADAM9, ADAMTS1, ADAMTS2, ADAMTSL4, ADAP1, ADCY4, ADGRE1, ADGRG1, ADGRG3, ADH5, ADIPOR2, ADK, ADORA2A, ADSS2, AEN, AFF4, AFTPH, AGAP1, AGAP2, AGAP3, AGFG1, AGO4, AGPAT1, AGPAT2, AGPAT5, AHCTF1, AHSP, AK3, AKAP13, AKAP17A, AKAP7, AKAP8L, AKIRIN2, AKNA, AKT2, AKTIP, ALCAM, ALDH1A1, ALDH2, ALDH3A2, ALOX5, ALPL, AMFR, AMN1, AMPD2, ANKRD11, ANKRD12, ANKRD13A, ANKRD33, ANKRD34B, ANKRD40, ANKRD55, ANTXR2, ANXA11, ANXA4, ANXA7, AOAH, AP1AR, AP2M1, APAF1, APBB1IP, APH1B, APLP2, APMAP, APOBR, APOE, AQP9, ARAP1, ARAP3, ARF1, ARF5, ARG2, ARGLU1, ARHGAP15, ARHGAP17, ARHGAP18, ARHGAP26, ARHGAP27, ARHGAP30, ARHGAP4, ARHGAP45, ARHGAP9, ARHGEF1, ARHGEF11, ARHGEF18, ARHGEF2, ARID3A, ARID3B, ARID4A, ARID4B, ARID5A, ARID5B, ARIH1, ARIH2, ARL1, ARL2BP, ARL4C, ARL6, ARL6IP1, ARL6IP6, ARMC7, ARMC8, ARPC2, ARPC5L, ARRB2, ARRDC2, ARRDC3, ARSA, ARSK, ASB13, ASH1L, ASL, ASPA, ASRGL1, ASXL1, ASXL2, ATF1, ATF7IP, ATF7IP2, ATG16L2, ATG2A, ATG2B, ATN1, ATOSA, ATP11B, ATXN1, ATXN10, ATXN2L, ATXN7, ATXN7L1, ATXN7L3, AUH, AVPI1, AZIN1, B4GALT1, B4GAT1, BACE2, BACH1, BAG3, BAG6, BAIAP2L1, BAZ1A, BAZ2A, BAZ2B, BCAT2, BCL10, BCL2L1, BCL6, BCL7B, BCLAF1, BCLAF3, BCO2, BDH2, BECN1, BHLHE41, BICRAL, BIN2, BIN3, BIRC3, BLNK, BLOC1S4, BLOC1S5, BMAL1, BMPR2, BMX, BNIP3L, BPHL, BPNT2, BRAF, BRD1, BRD10, BRD2, BRD4, BROX, BRPF3, BRWD1, BST1, BTBD10, BTD, BTG1, BTG2, BUD31, C1QB, C1RL, C2, C2CD2L, C2orf80, C5AR1, C5AR2, CA12, CA13, CA5B, CAB39, CACUL1, CADM1, CAMKK1, CAMKK2, CAMTA2, CAPN3, CAPRIN2, CARD19, CARHSP1, CASC3, CASP3, CASP7, CASP8, CATSPERQ, CAV2, CBL, CBLB, CBX1, CBX7, CCDC12, CCDC126, CCDC127, CCDC152, CCDC17, CCDC174, CCDC183, CCDC186, CCDC24, CCDC32, CCDC40, CCDC61, CCDC69, CCDC88B, CCDC9, CCDC92, CCL22, CCM2, CCNDBP1, CCNI, CCNJL, CCNL1, CCNL2, CCNQ, CCNT2, CCRL2, CCSER2, CD101, CD151, CD180, CD276, CD2AP, CD300LB, CD36, CD4, CD47, CD68, CD81, CD82, CD83, CD86, CD93, CD99, CDA, CDC42EP3, CDC42SE1, CDCP1, CDK17, CDK2AP2, CDK3, CDK5R1, CDK9, CDKL3, CDKN2D, CDS2, CEBPA, CEBPB, CELF2, CEMIP2, CENPC, CENPX, CEP120, CEP78, CERCAM, CERK, CERT1, CFAP119, CFAP210, CFLAR, CGGBP1, CHD1, CHD7, CHI3L1, CHIC2, CHMP3, CHPF, CHST11, CHST15, CHSY1, CHTOP, CILK1, CIPC, CIRBP, CIRSR, CKAP4, CLASP1, CLASRP, CLDND1, CLEC1A, CLIP1, CLIP2, CLK1, CLK3, CLK4, CMBL, CMIP, CMTM3, CMTM4, CMTM6, CMTM7, CNBP, CNKSR3, CNN2, CNOT1, CNOT3, CNOT6L, CNPPD1, CNPY4, CNTRL, COA1, COG1, COP1, COQ10B, COQ4, COQ9, CORO1A, CORO2A, COX11, COX7A2L, CPM, CPNE3, CPQ, CPSF6, CPSF7, CPVL, CRAT, CREBBP, CREBRF, CREG1, CREM, CRIPT, CRISPLD2, CRKL, CRLF3, CRNKL1, CRTAP, CRTC2, CRY2, CRYBG1, CRYL1, CRYZ, CSDE1, CSF3R, CSGALNACT2, CSK, CSNK1A1, CSNK1D, CSNK1G2, CSNK1G3, CSNK2A2, CSTA, CTDSP1, CTDSP2, CTNNA1, CTNNAL1, CTNND1, CTR9, CTSA, CTSB, CTSF, CTSK, CTSS, CTSZ, CTTNBP2NL, CUL2, CUL3, CUX1, CWC22, CWC25, CXCL16, CXCL8, CXCR3, CXXC1, CYB561A3, CYB561D2, CYB5R4, CYFIP1, CYFIP2, CYLD, CYP20A1, CYP2U1, CYP7A1, CYRIA, CYSTM1, CYTH1, CYTIP, DAG1, DAGLB, DAZAP1, DAZAP2, DBI, DCAF11, DCAF15, DCAKD, DCBLD1, DCK, DCLRE1A, DCTD, DDA1, DDB1, DDIT3, DDOST, DDX39B, DDX3X, DDX42, DDX5, DDX6, DEAF1, DEDD, DEDD2, DEFB1, DENND11, DENND1C, DENND2A, DENND3, DENND5A, DERA, DEXI, DGAT1, DGAT2, DGKH, DHCR7, DHX8, DIAPH1, DIP2C, DIPK2A, DLAT, DMAC2L, DMTF1, DNAAF11, DNAJB6, DNAJC19, DNAJC2, DNAJC5, DNASE2, DNM2, DNMBP, DOCK11, DOCK8, DOK3, DPF2, DPH3, DPYD, DR1, DRAM1, DRAM2, DRG2, DSTN, DUSP1, DUSP11, DUSP16, DUSP2, DUSP3, DVL2, DYNC1I2, DYNLT1, DYRK1A, DYRK2, E2F2, EAF1, ECE1, ECH1, ECHDC3, ECI2, EEIG1, EFEMP1, EFHD2, EGLN1, EGLN3, EHD1, EI24, EIF1, EIF3F, EIF4E1B, EIF4E2, EIF4E3, EIF4EBP2, EIF4G3, EIF5, ELF1, ELF2, ELF4, ELL, ELL3, ELMO2, ELOC, ELOVL5, ELOVL7, ELP3, EMB, EMC1, EMC10, EMCN, EMD, EML2, EML4, EMP1, ENDOV, ENG, ENOPH1, ENPP5, ENTHD1, ENTPD2, ENTR1, ENTREP3, EP300, EPB41, EPB41L2, EPC1, EPC2, EPG5, EPHX1, EPHX3, EPS8, ERG28, ERLEC1, ERMP1, ERO1A, ETFA, ETS2, EVI2B, EXOC1, EXOC3, EXOC4, EXOC6, EXOC6B, EXT2, EYA3, EZR, FAAP20, FAF2, FAM107B, FAM117B, FAM13B, FAM149A, FAM151B, FAM193A, FAM193B, FAM204A, FAM20C, FAM217B, FAM220A, FAM234A, FAM3A, FAM50A, FAM76B, FAM89A, FAS, FAXDC2, FBRS, FBRSL1, FBXL19, FBXL20, FBXL22, FBXL3, FBXL5, FBXO11, FBXO30, FBXO34, FBXO38, FBXO46, FBXO6, FBXW2, FBXW9, FCGRT, FCHSD1, FDX1, FEM1C, FGD3, FGFR1OP2, FGR, FHL2, FHOD1, FIGNL2, FKBP14, FLCN, FLI1, FLII, FLVCR1, FMNL1, FMNL2, FMNL3, FMO4, FNBP4, FNDC5, FNIP1, FNTA, FOLH1, FOS, FOSL2, FOXN2, FOXO3, FOXO4, FRAT2, FRMD4B, FRMD8, FUCA1, FYRD1, FZR1, G0S2, G3BP1, G6PC3, G6PD, GAA, GAB1, GAB2, GABARAPL2, GABPA, GADD45A, GADD45B, GAK, GALC, GALM, GALNT6, GAPVD1, GAREM2, GATAD2A, GATAD2B, GBA2, GCC2, GCNT2, GCNT7, GCSAM, GDE1, GDI1, GDPD3, GET1, GET4, GFOD2, GFUS, GGACT, GGNBP2, GID8, GIGYF1, GIT2, GLA, GLB1, GLCCI1, GLIPR1, GLIPR2, GLMP, GLO1, GLT1D1, GLT8D1, GLUL, GM2A, GMEB1, GMEB2, GMIP, GNAI1, GNAI3, GNAS, GNAT2, GNB1, GNB2, GNG2, GNPTAB, GNS, GOLM1, GOLM2, GOLPH3, GOLPH3L, GON7, GOT2, GPAA1, GPAT3, GPAT4, GPBP1, GPCPD1, GPD1L, GPNMB, GPR107, GPR141, GPR27, GPR84, GPSM3, GPT2, GRAMD1B, GRAP2, GRB10, GRB2, GRINA, GRIPAP1, GRK2, GRK6, GRSF1, GSAP, GSK3A, GSK3B, GSN, GSS, GTF2A2, GTPBP2, GUSB, GYG1, GYS1, H2AJ, H2BC21, H3-3A, H3-3B, HACD1, HACL2, HBA2, HBP1, HCAR1, HCK, HCLS1, HCST, HDAC1, HDAC5, HDDC3, HECA, HELZ2, HERC3, HERPUD2, HEXB, HEXIM1, HEY1, HGS, HHEX, HIBADH, HIF1AN, HIP1R, HIPK3, HIRA, HK1, HK3, HMGB2, HMOX2, HNRNPC, HNRNPF, HNRNPH1, HNRNPH3, HNRNPK, HNRNPLL, HNRNPU, HOPX, HPGDS, HPS4, HPSE, HSD11B1, HSD17B12, HSD17B14, HSD17B4, HSD3B7, HSDL2, HSH2D, HSPA2, HSPBAP1, HTD2, HTRA1, HVCN1, ICAM1, ICAM2, ICAM3, ID2, IDH1, IDUA, IER2, IER3, IER5, IFIT2, IFNGR1, IFNGR2, IFRD1, IFT46, IFT52, IFT56, IFT57, IGF2BP2, IGSF6, IGSF8, IKBKB, IKBKE, IKZF1, IKZF5, IL16, IL17RA, IL18, IL18R1, IL18RAP, IL1B, IL1R1, IL1RAP, IL1RN, IL20RB, IL22RA2, IL27, IL4R, IL6R, IL6ST, ING3, ING4, INPP5F, INPP5K, INTS6L, IP6K1, IP6K2, IPCEF1, IPMK, IPO5, IQCE, IQGAP1, IQSEC1, IRAG2, IRAK2, IRAK3, IRAK4, IRF1, IRF2, IRF3, IRF5, IRF9, IRS2, ISG20, ISM2, ISOC1, ISYNA1, ITFG1, ITGA6, ITGAM, ITGB1, ITGB1BP1, ITGB5, ITGB7, ITPKC, ITPRIP, ITPRIPL2, ITSN2, IVD, IVNS1ABP, JAK2, JAML, JDP2, JMJD1C, JMJD6, JOSD2, JSRP1, JUNB, JUND, KANK1, KANSL1, KARS1, KAT5, KAT6A, KATNBL1, KBTBD7, KCMF1, KCNE3, KCNJ15, KCNQ1, KCTD21, KDELR1, KDM2A, KDM3B, KDM4B, KDM5A, KDM5B, KDM5C, KDM6A, KDM6B, KDM7A, KHDC4, KHNYN, KIAA0232, KIAA0513, KIF16B, KIF1C, KIF3B, KIF3C, KIFBP, KLC4, KLF13, KLF2, KLF3, KLF5, KLF6, KLF7, KLHDC2, KLHDC3, KLHL18, KLHL2, KLHL38, KMO, KMT2B, KMT2C, KMT2E, KMT5A, KMT5B, KNCN, KNG1, KRAS, LAMP3, LAMTOR3, LAPTM4A, LAPTM4B, LARP1, LASP1, LATS2, LAYN, LBR, LCMT1, LCP2, LENG1, LENG8, LETM2, LGALS1, LGMN, LHFPL2, LHPP, LIMA1, LIMCH1, LIMD1, LIMD2, LIMK2, LIN54, LINGO3, LIPA, LLGL2, LMAN1, LMAN2L, LMBRD1, LMBRD2, LMF1, LMNB1, LMTK1, LNPEP, LNPK, LONRF3, LOX, LPAR1, LPCAT2, LPGAT1, LPXN, LRCH4, LRG1, LRIF1, LRP1, LRP10, LRP6, LRPAP1, LRRC42, LRRC75B, LRRFIP1, LRRK2, LRTOMT, LSM14A, LTB4R, LUC7L, LY9, LY96, LYN, LYPLAL1, LYRM4, LYST, LZIC, M6PR, MAEA, MAF1, MAFG, MAMDC2, MAML1, MAN1C1, MAN2A2, MANBA, MAP1LC3A, MAP1S, MAP2K2, MAP2K3, MAP2K7, MAP3K11, MAP3K14, MAP3K2, MAP3K3, MAP3K4, MAP4K2, MAP4K4, MAPK13, MAPK14, MAPK3, MARCHF1, MARCHF3, MARCHF6, MARCHF7, MARF1, MARK2, MARS1, MARVELD1, MAU2, MAX, MBD2, MBD6, MBNL3, MBOAT7, MCEE, MCF2L, MCL1, MCM7, MCMBP, MCOLN2, MCRS1, MCTP1, MCUB, MDFIC, MDH1, MDM2, MDM4, ME2, MEAK7, MECP2, MECR, MED12, MED13L, MEF2A, MEF2D, MEGF9, MEMO1, MEN1, MEPCE, MERTK, MESD, METAP2, METTL25B, MGAM, MICU2, MIDN, MIER1, MIF4GD, MIIP, MINDY1, MITF, MKNK1, MKRN1, MLANA, MLLT6, MMD, MMP1, MMP14, MMP19, MMP25, MMP27, MNT, MOB3A, MOCOS, MOCS1, MOGAT1, MOGAT2, MOGS, MON2, MORN4, MPHOSPH6, MPIG6B, MPZL2, MPZL3, MRC2, MRNIP, MRPL10, MRPL52, MRTFA, MSL1, MSL2, MSRB1, MTA1, MTF1, MTFR1L, MTG2, MTMR14, MTMR3, MVK, MXD1, MYADM, MYD88, MYH9, MYL4, MYO10, MYO18A, MYO1E, MYO1F, MYO1G, MYO5B, MYO9B, MYRIP, MYSM1, N4BP1, N4BP2L1, NAA20, NAAA, NABP1, NADK, NADK2, NADSYN1, NAGA, NAGLU, NAGPA, NAIP, NAP1L1, NAP1L5, NAPSA, NAV1, NBEAL2, NBL1, NBR1, NCF1, NCF2, NCF4, NCOA2, NCOA4, NCOA5, NCOA6, NCOR1, NCR1, NDEL1, NDFIP1, NDST2, NEIL2, NEK7, NF2, NFAT5, NFATC3, NFE2, NFIL3, NFIX, NFKB2, NFKBIA, NFKBID, NFKBIZ, NGDN, NHLRC2, NHLRC3, NHSL2, NHSL3, NICN1, NIN, NIPA1, NIPBL, NLRC4, NLRP12, NLRX1, NME5, NOD2, NOTCH1, NOTCH2, NOTCH4, NPC1, NPC2, NPDC1, NPEPPS, NQO1, NR1H3, NR2C2, NR2E1, NR3C1, NRBF2, NRDC, NRP2, NRROS, NSD3, NSDHL, NSRP1, NSUN3, NT5C2, NT5C3A, NTAQ1, NUAK1, NUAK2, NUB1, NUCB1, NUDT21, NUDT4, NUFIP2, NUMA1, NUMB, NUP153, NUP50, NUP98, NXF1, NXPE4, OGA, OGFRL1, OGT, OLA1, OPLAH, OPRM1, ORAI1, ORAI2, OSBPL11, OSBPL1A, OSBPL2, OSCAR, OSER1, OST4, OTOA, OTUD5, OTUD6B, OTUD7B, OXER1, OXSR1, P2RX4, P2RY12, P2RY13, PABPC1L, PABPC4, PACS1, PACS2, PACSIN2, PADI2, PADI4, PAFAH1B1, PAFAH1B2, PAG1, PAIP1, PAK1, PALLD, PAM, PAMR1, PAN3, PANX1, PAPOLA, PAQR4, PBX1, PBX2, PBXIP1, PCBD1, PCBP1, PCCB, PCDHGA4, PCF11, PCID2, PCIF1, PCMT1, PCMTD1, PCP4L1, PCYOX1, PCYT2, PDCD4, PDCD6IP, PDE3B, PDE8A, PDLIM2, PDLIM7, PDPK1, PDS5B, PDXK, PDZD8, PEAK1, PEAK3, PECR, PEDS1, PELI1, PEMT, PEPD, PER1, PEX16, PEX2, PFN1, PGD, PGGHG, PGK1, PGM2, PGPEP1, PGRMC1, PGS1, PHACTR2, PHF1, PHF12, PHF20L1, PHF21A, PHF23, PHF3, PHIP, PHOSPHO1, PI4K2A, PIAS1, PIAS3, PIAS4, PICALM, PICK1, PIERCE1, PIGF, PIGK, PIGS, PIGT, PIGX, PIK3CA, PIK3CB, PIK3CD, PIK3R6, PIM1, PINK1, PIP4P1, PIP5K1A, PITHD1, PITPNM1, PKMYT1, PLA2G12A, PLA2G4A, PLA2G7, PLAAT3, PLAC9, PLAUR, PLBD1, PLBD2, PLCG2, PLD3, PLEK, PLEKHA1, PLEKHA8, PLEKHG3, PLEKHJ1, PLEKHM3, PLIN5, PLK3, PLOD3, PLP2, PLPP1, PLPPR2, PLSCR1, PLTP, PLXDC1, PLXDC2, PLXND1, PM20D2, PMP22, PMVK, PNISR, PNMA8C, PNPLA2, POLB, POLR2A, PON2, POR, PPFIBP2, PPM1A, PPM1D, PPM1F, PPM1H, PPM1J, PPP1R12A, PPP1R13B, PPP1R15A, PPP1R18, PPP1R36, PPP1R3B, PPP1R3D, PPP2R2A, PPP2R5A, PPP2R5B, PPP2R5C, PPP3CC, PPP3R1, PPP4C, PPP4R1, PPP4R2, PPP6R2, PPP6R3, PPT1, PRAM1, PRCP, PRDM2, PRELP, PREX1, PRIMPOL, PRKAA1, PRKAB1, PRKACA, PRKAG2, PRKCD, PRKCSH, PRKD2, PRKX, PROK2, PRPF38A, PRPF39, PRPF40B, PRPS2, PRPSAP2, PRR14, PRR5L, PRR7, PRRC2A, PRRC2B, PRXL2A, PSAP, PSD4, PSEN2, PSMC3IP, PSME3IP1, PSMF1, PSRC1, PSTPIP1, PSTPIP2, PTEN, PTGER4, PTGR1, PTGS2, PTK2B, PTP4A1, PTPN12, PTPN18, PTPN22, PTPN6, PTPRC, PTPRE, PTPRS, PTS, PTTG1IP, PUDP, PUM2, PXK, PXN, PYGO1, PYROXD2, QPCT, QSOX2, R3HCC1L, R3HDM4, RAB11FIP1, RAB11FIP4, RAB11FIP5, RAB12, RAB13, RAB24, RAB27A, RAB32, RAB3D, RAB43, RAB8B, RABEP2, RAC1, RAD21, RAF1, RALB, RALGAPA2, RANBP3L, RANGAP1, RAP1GAP2, RAPGEF2, RARA, RARG, RASA2, RASGRP2, RASGRP4, RASSF1, RASSF2, RASSF3, RASSF5, RASSF8, RB1, RB1CC1, RBBP6, RBM12, RBM17, RBM25, RBM33, RBM38, RBM39, RBM4, RBM5, RBM6, RBMS1, RBPMS, RC3H1, RCAN3, RCN2, RCN3, RCOR3, RCSD1, RDH11, RDX, REL, RELA, RELB, RELL1, RELL2, RELT, REM2, RETREG3, REV1, REXO2, RFFL, RFX3, RGL1, RGL2, RGS10, RGS14, RGS18, RGS19, RGS2, RGS3, RHBDD2, RHBG, RHOB, RHOG, RHOQ, RICTOR, RILPL1, RILPL2, RIMKLA, RIMKLB, RIN2, RIN3, RIOK3, RIPOR2, RIT1, RLF, RMND5A, RNASE4, RNASEH1, RNASEH2B, RNF10, RNF103, RNF11, RNF115, RNF149, RNF166, RNF167, RNF19A, RNF19B, RNF220, RNF24, RNF34, RNF44, ROCK1, ROCK2, ROPN1L, RP2, RPA1, RPN2, RPP14, RPS6KA1, RPS6KA2, RPS6KA3, RRAGA, RSPRY1, RSRP1, RSU1, RTN4, RTN4RL1, RUBCNL, RUFY4, RWDD4, RXRA, S100A1, S100A11, S100A13, S100P, S1PR4, SACM1L, SAFB, SAFB2, SAMD4A, SAMD4B, SAMHD1, SAMSN1, SAP25, SAP30, SAPCD1, SART1, SASH3, SAT2, SAXO6, SBF2, SBNO1, SBNO2, SCAF11, SCAMP4, SCARB1, SCARB2, SCCPDH, SCD, SCN2A, SCPEP1, SCRG1, SCYL2, SDC1, SDF4, SDHC, SDR9C7, SEC22B, SEC24B, SEC24C, SEC61A1, SELL, SELP, SEMA3B, SEMA3C, SEMA4A, SEMA7A, SERINC1, SERINC5, SERTAD1, SERTAD3, SESN2, SETD2, SF1, SF3B1, SFN, SGMS2, SGPL1, SGSH, SGSM3, SH2D2A, SH2D3A, SH2D3C, SH3BGRL, SH3BP2, SH3BP5L, SH3D19, SH3PXD2B, SHKBP1, SHOC2, SHTN1, SIAE, SIAH1, SIK3, SIL1, SIN3A, SIPA1, SIPA1L1, SIRT7, SKAP2, SKI, SKIL, SKP2, SLA, SLAMF6, SLC10A3, SLC12A6, SLC12A7, SLC12A9, SLC15A4, SLC16A1, SLC16A3, SLC16A5, SLC16A6, SLC17A5, SLC22A13, SLC25A1, SLC25A17, SLC25A28, SLC25A29, SLC25A33, SLC25A37, SLC26A6, SLC27A1, SLC27A4, SLC2A6, SLC31A1, SLC33A2, SLC35A4, SLC35B4, SLC35H1, SLC37A1, SLC37A2, SLC37A3, SLC38A2, SLC38A7, SLC38A9, SLC39A1, SLC39A10, SLC39A9, SLC44A1, SLC45A2, SLC45A4, SLC46A1, SLC46A3, SLC49A4, SLC66A2, SLC71A2, SLC7A7, SLC7A8, SLC9A9, SLCO3A1, SLK, SLPI, SLU7, SMAD4, SMAP2, SMARCA5, SMARCD2, SMCR8, SMG1, SMNDC1, SMPDL3A, SMU1, SNAP29, SNAPIN, SND1, SNRK, SNW1, SNX1, SNX10, SNX12, SNX13, SNX15, SNX17, SNX27, SNX3, SNX30, SNX5, SNX7, SOCS3, SON, SORBS3, SORD, SORL1, SORT1, SOS2, SP1, SP2, SP3, SP4, SPART, SPATA24, SPCS1, SPEN, SPI1, SPIDR, SPP1, SPPL3, SPRTN, SPRY1, SPTLC1, SREBF2, SRGN, SRRM1, SRRM2, SRRT, SRSF11, SRSF4, SRSF5, SSBP2, SSH2, SSR1, SSR3, SSTR3, ST13, ST3GAL4, ST6GAL1, STAG2, STAM, STAMBP, STARD3, STAT3, STAT5B, STAT6, STBD1, STIM1, STING1, STK10, STK17A, STK17B, STK24, STK26, STK38, STK38L, STK4, STK40, STOML1, STRADA, STRN3, STT3A, STX11, STX2, STX5, STXBP2, STXBP5, SUDS3, SUMF1, SUN1, SUN3, SUPT4H1, SUPT6H, SVIL, SWT1, SYCP2, SYK, SYNE3, SYNRG, SYTL1, SYTL3, SYVN1, SZRD1, TAB2, TACC3, TAF4, TAF8, TANC1, TANK, TAOK2, TAOK3, TAX1BP3, TBC1D10B, TBC1D10C, TBC1D13, TBC1D14, TBC1D15, TBC1D16, TBC1D19, TBC1D2, TBC1D23, TBC1D30, TBC1D9, TBC1D9B, TBCB, TBL1XR1, TBX6, TCAP, TCEAL8, TCN2, TCP11L2, TES, TESK1, TEX264, TFDP1, TFG, TG, TGFA, TGFBR2, TGM3, THAP9, THEM4, THEMIS2, TIAL1, TIGAR, TIMP2, TINF2, TIPARP, TIRAP, TK2, TLE3, TLE4, TLN1, TLR2, TM2D1, TM7SF2, TM7SF3, TM9SF4, TMCC1, TMEM106B, TMEM106C, TMEM120A, TMEM131L, TMEM140, TMEM14C, TMEM154, TMEM167B, TMEM185B, TMEM214, TMEM229B, TMEM248, TMEM254, TMEM259, TMEM40, TMEM54, TMEM70, TMEM79, TMEM86A, TMEM87B, TMEM88, TMEM89, TMEM9, TMF1, TMIGD3, TMUB2, TMX2, TMX4, TNFAIP3, TNFRSF14, TNFRSF1A, TNFSF12, TNFSF4, TNIP1, TNRC18, TNRC6B, TNS1, TNS3, TOB1, TOMM34, TOPORS, TOR3A, TOX4, TP53I11, TP53INP2, TPGS2, TPP1, TPST1, TRA2A, TRA2B, TRAF3IP2, TRAPPC14, TRAPPC8, TREM1, TREM2, TREML2, TRIB1, TRIM13, TRIM33, TRIM44, TRIM47, TRIM56, TRIM69, TRIOBP, TRIP11, TRIP12, TRIR, TRMT112, TRMT5, TRPM2, TSC22D3, TSC22D4, TSLIG3A, TSPAN10, TSPAN14, TSPAN3, TSPAN31, TSPAN32, TSPAN4, TSPAN9, TSPO, TTC1, TTC13, TTC32, TTC33, TTC38, TTC39A, TTC7A, TTL, TTLL1, TTYH2, TUBA4A, TUBB6, TUT7, TWF2, TXNDC12, TXNDC15, TYK2, UAP1L1, UBALD2, UBAP1, UBE2B, UBE2D1, UBE2D2, UBE2D4, UBE2H, UBE2Q1, UBE2Q2, UBE2R2, UBE3A, UBLCP1, UBN1, UBR1, UBR2, UBTF, UBXN2B, UBXN8, UCP2, ULK1, UMODL1, UNC119, UPB1, UPF2, UPP1, USP11, USP15, USP19, USP3, USP31, USP32, USP45, USP7, UVRAG, UXS1, VAC14, VAMP1, VAMP4, VAPA, VASN, VASP, VAT1, VAV1, VAV3, VCAM1, VDAC1, VEGFA, VEGFB, VEZF1, VKORC1, VNN1, VPS37B, VPS41, VPS4B, VPS50, VPS8, VSIR, VSTM1, VWA5A, WAC, WAPL, WAS, WASHC4, WBP4, WDR11, WDR20, WDR33, WDR44, WDR45, WFDC2, WFS1, WHR1, WHRN, WIPF2, WIPI1, WSB1, WSB2, WTAP, WWP2, XPA, XPNPEP1, XPO6, YDJC, YEATS4, YIPF4, YJU2, YPEL3, YPEL5, YTHDC1, YWHAQ, YY1, ZBED4, ZBED6, ZBED8L, ZBTB33, ZBTB34, ZBTB44, ZBTB7A, ZBTB7B, ZC3H11A, ZC3H12A, ZC3H12D, ZC3H3, ZC3H7A, ZC3H7B, ZDHHC18, ZDHHC20, ZDHHC24, ZDHHC5, ZEB1, ZER1, ZFAND3, ZFAND6, ZFC3H1, ZFP90, ZFYVE19, ZFYVE21, ZMYND10, ZNF143, ZNF148, ZNF174, ZNF217, ZNF277, ZNF281, ZNF326, ZNF365, ZNF384, ZNF467, ZNF516, ZNF577, ZNF579, ZNF646, ZNF655, ZRANB1, ZRANB2, ZSWIM8, ZYX
Column: Table_1.xlsx-SF_48-96_hrs-Symbol
Caption: cultures at 6 days (Figure 3C). An entire list of DEGs is available at **Supplementary Table 1**  Click here for additional data file

Genes (121): AAMDC, ACOT13, ACVR1B, ADAM19, AKNA, ALPL, AP2S1, APOE, ARAP3, ARHGAP26, C1orf122, C2orf80, C5AR2, CA12, CCL26, CCNL2, CCRL2, CDCP1, CEBPB, CHTOP, CKB, CMC1, CORT, COX7A1, CRACR2B, CRISPLD2, CSF3R, CYRIA, DCAF11, DEDD2, DEFB1, DENND11, DENND3, DGAT2, DUSP1, EHD1, ELL, ESM1, EVI2B, FBRS, FBXL5, FMNL1, GAB2, GNAS, GPCPD1, GSK3A, H2AC6, H2BC10, H2BC21, H2BC4, H3-3B, HCAR1, HCFC1R1, HINT2, HTRA1, IER5, IFIT2, IGSF6, IL1B, IL6R, ING2, ITGB5, IVNS1ABP, JAML, KCNJ15, KDM6B, KNCN, KNG1, LAG3, LMNB1, LYRM4, MPIG6B, MXD1, NADK, NAP1L1, NCR1, NDUFB7, NFKBIL1, NICOL1, NOD2, NR2F6, NUDT4, PCP4L1, PFDN5, PGD, PMAIP1, POLR2I, PPM1J, PPP1R3B, PXK, RANBP3L, RARA, RGS10, RGS3, RPL22, RPL38, RPL39, RPS14, RPS25, S100A13, SBNO2, SELENOW, SELL, SELP, SERPINE1, SIL1, SNX10, SORL1, STAT6, THEMIS2, TMCC1, TMEM154, TMEM160, TNFRSF12A, TRAF3IP2, UPB1, USE1, USP32, VASP, VNN1, XPO6
Column: Table_1.xlsx-SF_96_hrs-_6_d-Symbol
Caption: cultures at 6 days (Figure 3C). An entire list of DEGs is available at **Supplementary Table 1**  Click here for additional data file

Genes (583): AAMDC, ABCA13, ABITRAM, ACOD1, AEBP1, AGBL5, AIF1, AIG1, AIM2, ALDH18A1, ALDH1A2, ALDH1A3, ALDH2, ALYREF, AMDHD2, ANKH, AP2S1, APIP, APOL6, ARFRP1, ARHGAP31, ARL2, ARPC3, ASL, ASPN, ATG3, ATOSB, ATP5F1E, ATP5MF, AURKAIP1, AURKC, AZU1, B4GALNT1, B4GALT6, B9D2, BAG3, BATF, BATF2, BCL7C, BGN, BLNK, BLOC1S1, BLVRB, BUD31, C11orf96, C1QTNF6, C1R, C2orf80, CA2, CA4, CABYR, CADM1, CALD1, CALML5, CAPN2, CCDC124, CCDC141, CCDC152, CCDC159, CCDC167, CCDC22, CCDC80, CCL2, CCL8, CCN2, CCN4, CCN5, CD248, CD274, CD276, CD7, CD72, CDC26, CDH11, CDKN2B, CEBPD, CEBPE, CENPU, CFAP298-TCP10L, CFDP1, CFP, CHCHD5, CHI3L1, CHMP2A, CHSY1, CITED4, CKB, CLEC11A, CLEC4F, CLEC6A, CLIC4, CLTA, CLU, CMC1, CNTN1, COBLL1, COL16A1, COL1A1, COL1A2, COL3A1, COL4A1, COL4A2, COL5A1, COL5A2, COL6A1, COL6A2, COL6A3, COMMD1, COMMD3, COMMD4, COPE, COPS5, COQ3, CORT, COX6C, CP, CPPED1, CRISP3, CTSV, CUEDC2, CUTA, CXCL10, CXCL11, CZIB, DCN, DCSTAMP, DENND1B, DHDH, DMAC1, DMAC2L, DNASE2, DOK6, DPT, DPYSL2, DPYSL3, DST, DTNBP1, DTWD1, DUSP10, DUSP5, DUSP6, DYM, DYNC2I2, DZIP1, EAF1, EDIL3, EEF1B2, EEF1G, EFCAB10, EFEMP2, EHD4, EIF3G, EIF3I, EIF3K, ELANE, ELOB, EMILIN1, EPS8L1, ERAP2, ERCC1, ERRFI1, ETFB, EXPH5, EXT1, F11R, FAM149A, FAM171B, FAM20A, FAP, FAU, FBN1, FGD2, FHOD1, FIBP, FILIP1L, FKBP14, FKBP2, FKBP3, FMNL2, FMNL3, FMOD, FN1, FOSL2, FRG1, FSTL1, FTL, FUT7, FZD1, GABARAP, GAMT, GBA1, GBP5, GBP6, GID8, GLDN, GMFG, GNG5, GNPAT, GOT2, GP9, GPR31, GPRC5A, GRK2, GSTO1, GSTP1, GTF2A2, GTF3A, H2AJ, H2AZ2, HCST, HDAC9, HHIPL1, HHIPL2, HINT2, HOMER1, HPF1, HSBP1, HSCB, HSPB1, HSPG2, HTRA3, IAH1, IBSP, ICAM1, ICAM2, IFTAP, IGFBP2, IGFBP6, IRF1, ISLR, ITGA11, ITGAX, ITGB1, ITGB3, ITGB7, ITGBL1, ITPRID2, JAM2, JAM3, KCNC4, KIFC3, KLKB1, LAMTOR1, LAMTOR4, LOX, LOXL2, LPAR1, LPL, LRP4, LRRC17, LRRC24, LRRC25, LRRN3, LSM3, LSM5, LSM8, LSP1, LST1, LTBP3, LUM, LY6G6D, LY96, MALSU1, MAMDC2, MAP2K3, MAPK12, MARCKSL1, MARVELD1, MBOAT2, MCTS1, MED31, MED6, MEDAG, MGP, MGST1, MLLT11, MMP12, MMP2, MOSPD3, MPG, MPND, MPO, MRPL14, MRPL27, MRPL39, MRPS18C, MSC, MTCH2, MTMR2, MXRA5, MXRA8, MYB, MYO10, MYO1D, MYO1E, MYO1F, NAA38, NAGK, NAMPT, NANS, NAP1L1, NAPRT, NARF, NASP, NCF4, NCKAP1, NDST1, NDUFB10, NDUFB11, NDUFB7, NDUFS5, NDUFS6, NECTIN1, NES, NEURL2, NIBAN1, NID1, NOP10, NOP53, NOSIP, NREP, NRP2, NSF, NSMAF, NUB1, NUDT1, NUDT14, NUDT21, NUDT3, NUDT5, NXPH3, OGN, OLFML3, ORMDL1, OTUD1, P2RY13, P4HA2, P4HA3, PAK1, PARVB, PCOLCE, PCOLCE2, PCSK1N, PDGFRB, PEA15, PET100, PFDN5, PFKP, PHC2, PHF10, PIERCE1, PIN4, PIR, PKIB, PLAU, PLEKHA4, PLEKHJ1, PLPP3, PLXDC2, PLXNB2, PMEPA1, PNKP, PNMA2, POLR1H, POLR2H, POLR2I, PPA2, PPARGC1A, PPBP, PPFIBP1, PPIH, PPP1R35, PPP1R7, PQBP1, PRDX5, PRRX1, PRSS57, PSMC5, PYCARD, RAB32, RAB42, RACK1, RANBP1, RARRES1, RARRES2, RASA1, RBIS, RBM8A, RBMS2, RBX1, RENBP, RETN, RFC2, RGS1, RNF181, RNF5, ROMO1, RPIA, RPL10, RPL10A, RPL13A, RPL14, RPL18, RPL19, RPL21, RPL22, RPL23, RPL24, RPL27, RPL27A, RPL28, RPL29, RPL3, RPL32, RPL35A, RPL36, RPL36A-HNRNPH2, RPL36AL, RPL37, RPL38, RPL39, RPL4, RPL6, RPL7, RPL7A, RPL8, RPL9, RPLP2, RPS10, RPS11, RPS12, RPS13, RPS14, RPS15A, RPS16, RPS18, RPS19, RPS20, RPS21, RPS25, RPS26, RPS27A, RPS28, RPS29, RPS3, RPS3A, RPS4X, RPS5, RPS6, RPS6KA3, RPS7, RPS8, RPS9, RRAGD, RSAD2, RTN3, RTP4, RTRAF, RUSC2, RXYLT1, RYK, S100A4, S1PR3, SAP18, SARNP, SCARA3, SCARA5, SCARF1, SCNM1, SCRN1, SDAD1, SDC2, SDC4, SEC11C, SEC61G, SEMA7A, SEPTIN8, SERPING1, SF3B5, SFRP1, SGSM2, SH3BGRL3, SHC3, SHKBP1, SIRT2, SIRT7, SKIL, SLC11A2, SLC29A4, SLC39A14, SLC39A8, SLC45A3, SLC4A7, SLC9A7, SLPI, SMIM3, SMPD2, SNRPB, SNRPD1, SNRPD2, SNRPG, SPARC, SPMIP11, SPON1, SPRED3, SPRY2, SPSB1, SPSB2, SRP19, SSC5D, SSPN, SSR2, SSR3, SSR4, STARD13, STARD3NL, STARD8, STAT1, STAT2, STOML2, STX10, STX8, SUCNR1, SUGT1, SUSD5, SVBP, SYT12, TALDO1, TAP1, TAPBPL, TBCA, TFPT, THBS2, TIPE3, TKT, TLR3, TLR8, TMC6, TMEM126A, TMEM14A, TMEM160, TMEM183A, TMEM255A, TMEM26, TMEM65, TNC, TNFAIP6, TNFRSF11A, TNFSF13B, TOM1, TPM4, TPST2, TRAPPC3, TRAPPC5, TRAPPC6A, TRIM26, TRIM28, TRIM35, TRIM8, TRNAU1AP, TSPO, TSTD3P, TTC21A, TXNL4A, TYROBP, UBA52, UBE2T, UBL5, UBXN11, UFC1, UNC5B, UQCC2, UTP18, UXT, VAMP8, VGF, VRK1, WASHC3, WDR5, YIF1B, ZC3H12A, ZMIZ1, ZNF706
Column: Table_1.xlsx-SF_6-10_d-Symbol
Caption: cultures at 6 days (Figure 3C). An entire list of DEGs is available at **Supplementary Table 1**  Click here for additional data file

Genes (111): AHCTF1, AREG, ARHGAP15, ARHGAP45, ASB13, ATOSA, AUH, BATF3, BAZ2B, BIN2, C5AR2, CBX7, CCBE1, CCDC152, CCL11, CCL2, CCL8, CD8A, CD93, CDCP1, CDK5R1, CERS4, CRYBG1, CSTA, CTSL, CYRIA, DHRS3, DNAAF11, DUSP4, EAF2, EEIG1, EFNA1, ELK3, ELL2, EREG, FAM89A, FGL2, FMNL3, GAB2, GMIP, GPR141, GPR88, GPSM3, GRK6, GSAP, GYG1, HSP90AB1, IGF1, IL18R1, IL22RA2, ING4, INPP5K, IPCEF1, IRAG2, ITGA5, JAML, LRRK2, MAMDC2, MAP4K2, MCTP1, MINDY1, MPIG6B, MPZL3, MYO1E, NAA40, NUDT4, OLR1, OXER1, PACS1, PADI4, PBX2, PCMT1, PCOLCE2, PDCD4, PDE8A, PHC2, PLEKHG3, PLPP3, PPP2R5B, PRR15, PTEN, PXN, PYGO1, RAF1, RCAN1, RELT, RGS1, SAXO6, SCRG1, SH3PXD2B, SNRK, SPP1, STARD3, STIP1, STK17B, TBXAS1, TGFBR1, THBD, TIMP1, TLE4, TMCC1, TP53INP1, TRIM35, TYK2, UBR2, ULK1, UNC119, USP32, VCAM1, VDR, XPO6
Column: Table_1.xlsx-SF_vs_ISF_48_hrs-Symbol
Caption: cultures at 6 days (Figure 3C). An entire list of DEGs is available at **Supplementary Table 1**  Click here for additional data file

Genes (664): ABCA3, ABCF2, ABITRAM, ACAT1, ACO1, ACP5, ACSL5, ACSS1, ACSS3, ACTA2, ACTB, ACTG1, ACTN1, ACVRL1, ACYP2, ADAMTS1, ADAMTS2, ADAP2, ADPRS, AGPAT1, ALDH16A1, ALDH18A1, ALDH1L2, ALDH3A1, ALDH3A2, AMD1, AMPD2, ANKRD34B, ANXA3, AP2A2, APBB1IP, APPL2, ARF6, ARG2, ARHGAP15, ARHGAP17, ARHGAP31, ARHGDIA, ARL5C, ARPC4, ARV1, ASCL4, ASPA, ATOSB, ATP1A1, ATP1B3, ATP6V0E2, ATP6V1B2, AUH, B4GALT6, BAG3, BATF, BATF3, BCAR3, BCO2, BCR, BHLHE40, BHLHE41, BLM, BMP1, BORCS8, BTBD19, BUB1B, BYSL, C1QTNF6, C3AR1, CA2, CALCOCO1, CALHM2, CALML5, CAMK1, CAT, CAV1, CAV2, CBFA2T3, CCBE1, CCDC152, CCL11, CCL2, CCL3, CCL8, CCNB1, CCND1, CCNE1, CCNG1, CCNY, CCR5, CCR6, CCT7, CCT8, CD276, CD300H, CD48, CD82, CD8A, CDC25C, CDC42EP3, CDC45, CDC6, CDH1, CDIPT, CDK1, CDKN2C, CEBPB, CEBPD, CEMIP2, CENPA, CENPI, CENPM, CEP55, CEP72, CEP83, CERS4, CERS6, CFL1, CHSY1, CIART, CKB, CKS2, CLCN4, CLEC4D, CLPX, COA8, COP1, COQ2, CORO2A, CPVL, CRYZ, CST3, CTBP2, CTDSP2, CTNNAL1, CTPS1, CTSL, CTSS, CXCL1, CXCR3, CYB561A3, CYSTM1, CYTH4, DAB2, DBNDD2, DBP, DDA1, DDB1, DDX54, DDX56, DEFB1, DHRS3, DIPK1A, DLL1, DNAJA3, DNM2, DNMT1, DOCK4, DOK6, DST, DUSP22, DUSP4, DUSP5, DUSP6, DYRK1B, E2F1, EAF2, ECI2, EEIG1, EFHD2, EHD4, EIF4B, EIF4E, EIF4G1, EIF4G2, ELK3, ELOVL1, ENG, ENO1, ENOPH1, ENTPD2, ENTPD5, EPHA4, EPOP, ESYT1, ETV1, ETV5, EXT1, F2RL1, FAM110A, FAM111B, FAM149A, FAM151B, FAM20A, FAM20C, FAM222A, FAM78A, FAXDC2, FBXO32, FEN1, FERMT3, FHL3, FHOD1, FHOD3, FILIP1L, FLNB, FLRT3, FLT3, FMNL3, FNDC5, FOSL1, FRY, FTSJ3, FURIN, GADD45G, GAL3ST4, GALE, GALNT10, GAPDH, GCLM, GINS2, GIT1, GLIPR2, GMPPB, GNA15, GNAI1, GNS, GOLPH3L, GON7, GPA33, GPAT3, GPNMB, GPR137B, GPR84, GPR88, GRB10, GRINA, H2BC5, H6PD, HACD1, HASPIN, HBEGF, HBP1, HCAR1, HDAC1, HES1, HLA-DOB, HMOX1, HNRNPAB, HPGDS, HPS1, HPS3, HPSE, HRH2, HS3ST1, HSD11B1, HSD17B14, HSDL2, HSPBAP1, HTR7, HTRA1, HUS1, HYDIN, ICAM1, IDH3A, IGF1, IL18, IL1R2, IL4R, IMPA2, INPP5A, IPO4, IQGAP2, IRAK2, IRF2BPL, IRF8, ISM2, ITGA5, ITGA9, ITGAX, ITGB1, ITGB7, ITM2C, ITPKC, ITPR1, ITPRIPL1, JADE2, JAM2, JAML, JCAD, JSRP1, KCNAB2, KIAA0513, KIF13B, KIF2C, KIFC3, KLF10, KLF4, KLF9, KLHL13, KLHL24, KLHL25, KLHL38, KMO, KNSTRN, KPNB1, LAYN, LDHA, LIMA1, LIMD1, LIPA, LOX, LPAR1, LPL, LRP4, LRP8, LRRC25, LTB, LTBR, LY9, LYN, LYSET, MACIR, MAFG, MAMDC2, MAP2K3, MAPK12, MAPKAPK3, MAPRE2, MARCHF1, MARCHF2, MASTL, MAZ, MBD2, MBOAT2, MBP, MCM2, MCM3, MCM4, MCM6, MCM7, MCMDC2, MCOLN2, MCTP1, ME1, MEAK7, MECR, MELK, MESD, MIA, MIF4GD, MIS18A, MLF2, MOSPD2, MS4A7, MSC, MSR1, MTFR2, MTHFD1L, MXD4, MYO1E, MYOZ1, MYRIP, N4BP2L1, NAA40, NACC1, NACC2, NCAPG, NCAPH, NCOA4, NECTIN2, NEK7, NES, NFIC, NKIRAS1, NOP2, NOTCH4, NPL, NPTX1, NR4A1, NRBP1, NSMCE1, NUDT4, NUMBL, NUP62, NUS1, NXPH3, OAZ2, OCSTAMP, ODC1, OLFML2B, OPLAH, OSBPL6, P2RX1, P2RY12, P2RY8, P4HA2, PADI4, PAIP2, PAMR1, PAQR7, PBX1, PCMTD2, PCOLCE2, PCSK7, PDCD4, PDE2A, PDE4A, PDHA1, PDK2, PEA15, PECR, PFKFB3, PFKP, PGPEP1, PHC2, PIEZO1, PIGH, PIK3IP1, PITHD1, PITPNC1, PKD2, PKM, PLAAT3, PLAUR, PLBD1, PLD3, PLEKHG2, PLK3, PLOD1, PLOD2, PLOD3, PLPP3, PLPPR3, PLXDC1, PMEPA1, POLA2, POU2F3, PPA1, PPFIBP2, PPID, PPIL6, PPM1G, PPM1J, PPP1R14B, PPP4R1, PRC1, PRCP, PRDX6, PRKAR1A, PRKAR1B, PRKCA, PRKCSH, PRTG, PSMD2, PSME3, PTGIR, PTGR1, PTPN1, PUSL1, PYROXD2, QARS1, RAB11FIP5, RAB3IL1, RAB44, RAB9A, RAMP2, RANBP3L, RANGAP1, RAP2B, RAPGEF1, RASGRP3, RBPJ, RCAN1, RELT, RFXAP, RGCC, RGS1, RHBDD2, RHBDF2, RHBDL2, RHBG, RHNO1, RIMKLA, RIN3, RMND5A, RNASE4, RNASEH2B, RNF183, RPTOR, RRAGD, RRBP1, RRM1, RTKN2, RTN4RL1, RUVBL1, RYK, S100A1, S100A13, S1PR2, SAE1, SAMD4A, SAT1, SATB1, SAXO6, SCARB2, SCARF1, SCML4, SCUBE2, SDC2, SDC4, SEC23B, SEC24D, SEMA7A, SEPTIN1, SEPTIN8, SERINC1, SERPINB10, SERPINF1, SH2D1B, SH3PXD2A, SHCBP1, SIGIRR, SKA1, SKI, SKIL, SLAMF6, SLAMF9, SLC11A1, SLC11A2, SLC13A3, SLC16A13, SLC16A7, SLC18B1, SLC1A3, SLC20A1, SLC25A5, SLC2A4RG, SLC35E4, SLC35F6, SLC38A12, SLC39A10, SLC40A1, SLC46A3, SLC48A1, SLC49A4, SLC4A2, SLC4A7, SLCO4A1, SMAD7, SMCHD1, SMCO4, SMPD2, SMPDL3A, SNN, SNX9, SOCS3, SORBS3, SPHK2, SPINDOC, SPP1, SPRED2, SPRY2, SPRYD3, SRXN1, SSBP2, ST3GAL6, ST6GAL1, ST6GALNAC4, STARD8, STING1, STIP1, STXBP6, SUCNR1, SYNRG, SYT12, TAFA5, TAGLN2, TBC1D30, TBC1D9B, TBXAS1, TCF19, TCP1, TFEB, TGFB3, TGFBI, TGFBR1, THBD, THBS1, THEM4, TIFA, TIFAB, TIMP1, TK1, TLNRD1, TLR8, TM7SF3, TMBIM1, TMC4, TMED4, TMEM150B, TMEM165, TMEM259, TMEM26, TMX4, TNFAIP6, TNFRSF11A, TNFRSF12A, TNFRSF4, TNFSF9, TNS1, TPI1, TPM4, TRAT1, TRIM13, TRIM35, TRMT61A, TRPC4, TRPM1, TSPAN10, TSPAN14, TSR1, TTC13, TTL, TUBA1A, TUBA1C, TUBB, TUBB6, TUBG1, UBA5, UBE2C, UBE2H, UCHL5, UCK2, UGCG, UHRF2, UNC119, UNC13B, UNC93A, USP22, UST, UXS1, VASN, VCAM1, VDAC1, VDAC2, VDR, VPS13C, WDFY4, WDR1, WDR11, WDR3, WDR46, WDR54, WDR91, WFS1, WSB2, XG, XPNPEP1, YWHAH, ZFYVE16, ZFYVE21, ZMIZ1, ZNF365, ZNF579, ZPR1, ZWINT
Column: Table_1.xlsx-SF_vs_ISF_96_hrs-Symbol
Caption: cultures at 6 days (Figure 3C). An entire list of DEGs is available at **Supplementary Table 1**  Click here for additional data file

Paper: PMC8692379 (part 2 of 4)
